Paper: PMC5080556
Gene lists read by software from the paper's tables and supplementary files (Rummagene). Names were converted to human gene symbols, whatever the organism studied; row order is not kept.

Column: main.nxml--Symbol
Caption: symbols corresponding to the discretized methylation intensities of a CpG site as elaborated in **Table 1**  Mapping of methylation intensity levels and the corresponding symbols for the Level 3 Illumina27K TCGA dataC1C2C3C4C5C6C7C8C9C10
Genes (8): C12orf57, C2, C3, C4A, C5, C6, C7, C9

Column: mmc1.docx-0-KANK1
Caption: Supplementary material
Genes (19): BAP1, BLM, DLEC1, ELOC, EPHB2, GTPBP4, LIMD1, MLH1, NPRL2, PBRM1, PKD1, PRR5, PTEN, RARB, RBM5, SETD2, TP53, TP53BP2, VHL

Column: mmc1.docx-1-ERBB4
Caption: Supplementary material
Genes (11): AKT3, ECT2, ETV4, FUS, HRAS, KIT, KRAS, MET, MFNG, MYB, MYC
